Paper: PMC4947558
Gene lists read by software from the paper's tables and supplementary files (Rummagene). Names were converted to human gene symbols, whatever the organism studied; row order is not kept.

Column: v1.xml-Table_1-Unnamed_12
Genes (19): HMBOX1, PTER, PPIL3, MPPE1, ZCCHC7, NSA2, INPP5E, CSNK1D, ATP5MK, CLEC2B, TACO1, EAPP, CHURC1, RNF181, KCTD10, TOMM5, ERAP2, PARM1, CD36
